Paper: PMC9837166 (part 3 of 4)
Gene lists read by software from the paper's tables and supplementary files (Rummagene). Names were converted to human gene symbols, whatever the organism studied; row order is not kept.

Column: 42003_2023_4415_MOESM7_ESM.xlsx-Supplementary_Data_5-Unnamed_1
Caption: Supplementary Data 5
Genes (1507): A3GALT2, ABAT, ABCF1, ABCG5, ABCG8, ABHD11, ABHD2, ABRAXAS2, ACAD9, ACADVL, ACD, ACO2, ACOX1, ACP4, ACR, ACSF3, ACSS3, ADAP1, ADGRD1, ADGRG2, ADGRG5, ADGRL4, ADRA1A, AFAP1L2, AFG2A, AGA, AGBL4, AGBL5, AGFG1, AGPAT2, AGR2, AGXT2, AJUBA, AKAP12, AKT1S1, ALDH4A1, ALG6, ALKBH7, ALPK3, AMDHD1, AMER1, AMPH, ANKH, ANKRD13C, ANKRD33B, ANKRD42, ANO10, ANO9, ANTXR1, AOPEP, APBA3, API5, APLP2, APOB, APOC3, APOLD1, APP, AREG, ARHGAP12, ARHGAP20, ARHGAP22, ARHGAP30, ARHGAP31, ARHGEF11, ARHGEF2, ARHGEF3, ARHGEF5, ARID3A, ARL1, ARL14EPL, ARL16, ARL9, ARMC2, ARMCX4, ARRDC3, ARX, ASAH2, ASB14, ASB8, ASIC2, ASIC4, ASIC5, ASPA, ASXL1, ASXL2, ATAD5, ATAT1, ATE1, ATG12, ATG4D, ATG7, ATIC, ATP5F1E, ATP6V0B, ATXN2, ATXN2L, ATXN3, ATXN7, AVEN, AXDND1, B3GALNT2, B3GAT1, B3GNT5, B4GALT7, BATF, BAZ1B, BCAP29, BCAS3, BCAT2, BCCIP, BCL2, BCL6B, BCL9L, BDNF, BEAN1, BEND6, BGN, BICDL1, BIRC5, BLOC1S5, BLVRA, BMP4, BPGM, BRK1, BSND, BTAF1, BTBD19, BTBD8, BTG3, BTN1A1, BUB3, BZW2, C18orf54, C1GALT1, C1QBP, C1QTNF4, C1QTNF5, C1QTNF9, C6, C6orf47, C8B, C9, CA11, CA12, CAB39L, CABP2, CACHD1, CACNG2, CACNG3, CALCOCO2, CALCR, CALML4, CALR, CAMK1G, CANT1, CAP2, CAPG, CAPN7, CAPS2, CARF, CARHSP1, CARNS1, CARS1, CASP6, CASQ1, CAT, CATIP, CATSPER4, CATSPERD, CATSPERQ, CATSPERT, CBLN4, CBS, CBX4, CBX5, CBX7, CBX8, CBY2, CCAR2, CCDC136, CCDC14, CCDC142, CCDC180, CCDC28B, CCDC30, CCDC60, CCDC82, CCDC83, CCDC85A, CCDC86, CCDC9, CCDC92, CCDC93, CCER2, CCHCR1, CCNE2, CCNL2, CCR9, CD244, CD247, CD300A, CD300LF, CD48, CD72, CD79B, CD82, CD86, CD9, CDC123, CDC37, CDC42SE1, CDC42SE2, CDC6, CDC7, CDHR2, CDHR3, CDHR4, CDHR5, CDR2, CDRT4, CELF5, CENATAC, CENPC, CENPF, CENPU, CEP250, CEP44, CEP97, CETN3, CFAP100, CFAP46, CFAP54, CFAP91, CHERP, CHIC2, CHKB, CHRNA4, CHRNA7, CHST11, CHTF8, CIB3, CKAP2L, CLCN6, CLDND2, CLEC2L, CLEC3A, CLEC9A, CLN3, CLNK, CLTRN, CLYBL, CMIP, CMTM7, CMYA5, CNKSR1, CNN3, CNOT12, CNPY4, CNRIP1, CNTD1, CNTFR, COA5, COCH, COL3A1, COL7A1, COMMD8, COPA, COPB1, COPZ2, CPA1, CPA4, CPQ, CPSF2, CRB3, CREB3L3, CREBL2, CRTC2, CRTC3, CRYAB, CRYBG3, CRYGS, CSF2, CSPP1, CTTNBP2, CWF19L2, CXXC1, CYP2R1, CYP46A1, DAPK2, DAPK3, DAPP1, DAW1, DAZL, DBI, DBNDD1, DCAF1, DCLRE1A, DCST1, DCTN1, DCX, DCXR, DDB2, DDI1, DDX27, DDX55, DEF8, DENND1C, DENND2D, DENND3, DES, DEUP1, DFFA, DHRS11, DHRS3, DHX29, DIPK1C, DISC1, DISP3, DKK4, DLAT, DLD, DLEC1, DMKN, DMP1, DMRTC2, DMTF1, DMTN, DNA2, DNAAF5, DNAI4, DNAJA2, DNAJC12, DNAJC15, DNAJC28, DNASE1L3, DNASE2, DNMBP, DNMT3L, DNPH1, DOC2A, DOC2B, DOK1, DOLPP1, DPH2, DPPA4, DRC2, DRC3, DRC5, DRC7, DRD3, DSN1, DUSP2, DUSP22, DYNAP, DYNLRB1, DYNLT2B, DZIP1, DZIP3, E2F1, E2F2, E2F4, E2F8, EARS2, EDA, EDARADD, EDN3, EEF1AKMT3, EEF1E1, EEF2K, EEFSEC, EEIG1, EEIG2, EFCAB12, EFEMP1, EFNA4, EGFL7, EGFLAM, EGLN2, EIF2AK1, EIF2AK4, EIF4E1B, EIF4G2, ELK4, ELOA, ELOF1, ELP6, EMC1, EMC3, EMC4, EMC9, ENDOU, ENG, ENKUR, ENTREP2, ENY2, EPS8L3, ERCC2, ERICH6, ERP27, ERP29, EXO1, EXOSC1, EXTL1, F12, F2, F5, FAABTP, FAAP24, FABP7, FAIM, FAM131B, FAM135B, FAM167B, FAM222A, FAM227A, FAM3D, FAM8A1, FANCC, FANK1, FBLN1, FBXL18, FBXO10, FBXO45, FBXW4, FBXW5, FCGRT, FCHO1, FCHO2, FCMR, FCSK, FGF17, FGFRL1, FHAD1, FHIP2A, FIP1L1, FKBP8, FLACC1, FLI1, FLT3LG, FMN1, FMR1, FNBP4, FNDC1, FNDC4, FNDC7, FNTB, FOLR1, FOXD4, FOXP2, FOXR1, FOXRED1, FRMD5, FRMD7, FRRS1L, FUS, FZR1, GALNS, GALNT14, GARIN1A, GAS2L3, GAS7, GASK1A, GATA6, GATB, GATD1, GCA, GDAP2, GFI1, GGN, GHRHR, GID8, GIGYF1, GINS3, GIPC3, GLCCI1, GLI1, GLIS1, GMEB1, GNAL, GNAT1, GNE, GNPAT, GNRHR, GOLGA1, GPAA1, GPAT2, GPBP1, GPI, GPIHBP1, GPLD1, GPM6A, GPM6B, GPN1, GPR107, GPR108, GPR132, GPR151, GPR180, GPR20, GPR75, GPR84, GPRC5B, GPRIN1, GPRIN3, GRAMD1A, GRAMD2B, GREM1, GRIN1, GRXCR2, GSAP, GSDMD, GSTZ1, GTF2H1, GTF2IRD2, GTF3C4, GTPBP2, GTSE1, GXYLT2, HAAO, HAPLN1, HDAC11, HDDC2, HECA, HECTD2, HES1, HEXD, HHIP, HID1, HIGD1A, HINT1, HIRIP3, HLX, HMBOX1, HMGB2, HMGB3, HMGCR, HMGXB3, HNRNPA2B1, HNRNPH3, HNRNPM, HORMAD1, HOXB2, HOXB4, HOXD13, HPGDS, HRC, HRG, HRH2, HSCB, HSD17B3, HSF2, HSPB3, HTR1D, HUS1, ICAM2, IDH2, IDUA, IFI30, IFI35, IFT25, IFT46, IGSF1, IGSF21, IKZF1, IKZF4, IL12B, IL12RB2, IL13, IL15RA, IL18, IL19, IL20RB, IL21R, IL22RA1, IL23A, IL27RA, IL36RN, IL38, IL4, IL6R, IL7R, ILF2, IMPG2, INCENP, INKA2, INSC, INSIG2, INTS1, INTS10, INVS, IPMK, IPO11, IQSEC3, IQUB, IRF2BPL, IRX5, ISG20L2, ITPRIP, IVL, IZUMO1, IZUMO1R, JKAMP, JPH2, KANK1, KANK2, KANSL1L, KAT6A, KATNBL1, KBTBD8, KCNAB1, KCNJ10, KCNJ6, KCNK10, KCNS1, KCTD1, KCTD8, KDM8, KIAA0753, KIAA1614, KIAA2012, KIDINS220, KIF14, KIF9, KIFC2, KIRREL2, KIRREL3, KLF4, KLHDC4, KLHDC9, KLHL21, KLHL22, KLHL29, KLK11, KNL1, KREMEN2, KRT14, L3MBTL1, LACC1, LAMP2, LAMTOR1, LAMTOR3, LARP4B, LAS1L, LAT, LBP, LCA5, LDAH, LEF1, LEPR, LGALS12, LGALS3, LHFPL4, LHX6, LHX8, LIF, LIMCH1, LIMS1, LIN9, LIPC, LITAF, LIX1L, LMF1, LMO2, LMOD3, LMX1A, LOXL1, LPAR3, LRCH3, LRCH4, LRGUK, LRRC15, LRRC2, LRRC24, LRRC34, LRRC36, LRRC47, LRRC74A, LRRC8D, LRRC9, LRRIQ4, LRRK1, LSAMP, LTB4R2, LTN1, LYAR, LYL1, LYPD3, LYSMD4, MAD2L2, MAL2, MAML2, MAP1LC3A, MAP1S, MAP2, MAP2K7, MAP3K19, MAP3K20, MAP3K8, MAP4, MAP7D2, MAPK7, MAPKAP1, MAPKAPK3, MARCHF10, MATCAP2, MATN3, MATN4, MCRIP1, MCU, MCUB, MED14, MED25, MED27, MED8, MEF2A, MEI1, MEIG1, MEIKIN, MEIOB, METTL13, METTL21A, METTL5, MEX3D, MFF, MFSD2A, MFSD2B, MFSD6L, MIGA2, MIIP, MIS18A, MITF, MKLN1, MKNK1, MLC1, MLH1, MMP12, MNS1, MOB3A, MOB3B, MOB3C, MOXD1, MPP3, MPST, MRE11, MRGPRE, MRM1, MROH1, MROH6, MROH7, MROH8, MRPL14, MRPL18, MRPL33, MRPL40, MRPL55, MRPS18A, MTFR2, MTG2, MTX3, MUC1, MUC13, MUC20, MUC4, MUSK, MUTYH, MXRA7, MXRA8, MYL1, MYL6B, MYLIP, MYO19, MYO6, MYOC, MYRIP, NACC1, NAF1, NAGPA, NBN, NCAN, NCAPG2, NCKIPSD, NCOA7, NCR2, NDRG1, NDUFB6, NDUFS4, NDUFV2, NDUFV3, NECAB1, NECTIN3, NEIL2, NEIL3, NET1, NEURL1, NFAM1, NFATC1, NFIX, NFKBID, NFU1, NFYC, NGFR, NIFK, NLRC3, NLRC5, NME8, NME9, NMNAT2, NOBOX, NOD1, NOL12, NOL7, NOP2, NOP58, NPAS3, NPAS4, NPEPL1, NPW, NR1D1, NR1H4, NR2C2AP, NRBP2, NRDC, NRG1, NRG4, NRL, NSMAF, NTAQ1, NTN5, NTPCR, NTS, NUB1, NUBP2, NUDT21, NUMB, NYAP1, NYNRIN, OAZ3, OBI1, ODF2L, OGA, OGFOD3, OGG1, OLFML2B, OLR1, OPCML, OPN1SW, OPTC, OPTN, OR10J1, OR6S1, OSGEPL1, OSGIN1, OSTC, OSTF1, OSTM1, OTOA, OTOP3, OTUB2, OTULIN, OTX1, OVCH2, OVOL1, OXA1L, P2RX7, PABPN1L, PADI6, PAFAH1B2, PAIP2B, PALM3, PANK4, PAPLN, PARD3B, PARP3, PARP6, PARPBP, PARVA, PATL1, PAX1, PAX4, PAX6, PBRM1, PC, PCDH8, PCIF1, PCP4, PCSK2, PCYT1B, PDCD6, PDCL2, PDE10A, PDE5A, PDIA2, PDLIM3, PDSS2, PDZD9, PECAM1, PEMT, PFAS, PGAM5, PGAP4, PHACTR3, PHEX, PHF23, PHKB, PHLDA2, PHLDB1, PHLDB3, PIGH, PIGQ, PIGS, PIGU, PIGV, PIMREG, PIP5KL1, PITPNC1, PITX2, PLA2G1B, PLAC1, PLBD2, PLCE1, PLCZ1, PLD1, PLET1, PLIN1, PLIN4, PLPP1, PLPP4, PLSCR3, PLXDC1, PMCH, PMEL, PMFBP1, PMM2, PNKP, POF1B, POFUT1, POGLUT2, POLDIP2, POMK, POSTN, POU1F1, POU2AF3, POU6F1, POU6F2, PP2D1, PPIF, PPIL4, PPM1D, PPM1G, PPM1H, PPP1R1C, PPP1R9A, PRAM1, PRAMEF12, PRDM1, PRDM14, PRF1, PRG4, PRICKLE3, PRICKLE4, PRKAB1, PRKAG3, PRODH2, PROK2, PRPF3, PRPF39, PRPF40B, PRR14L, PRR16, PRR29, PRR3, PRRC2B, PRRG2, PRRT2, PRRT3, PRRX1, PRSS21, PRSS22, PRSS27, PRSS53, PRSS55, PSAP, PSD4, PSMB8, PSMC4, PSMD7, PSME3, PSRC1, PTGDR, PTGIS, PTGR1, PTGR2, PTH1R, PTPRC, PTPRCAP, PTRHD1, PXK, PYROXD1, PYROXD2, R3HCC1, R3HDML, RAB11FIP5, RAB26, RAB27A, RAB3GAP1, RAB7B, RAB9A, RABEP2, RAD21L1, RAD52, RAD54L, RAD54L2, RAD9B, RAE1, RAI1, RAI2, RALY, RANBP1, RASAL3, RASGRP4, RASL10B, RASSF1, RAVER1, RB1CC1, RBFOX2, RBM14, RBM15, RBM43, RBP1, RBPJL, RBPMS, RCAN2, RCOR1, RCSD1, RD3, RECQL, RETREG2, REXO1, REXO4, RFNG, RFX4, RFX8, RGL1, RGMA, RGN, RGS3, RHBG, RIC8A, RIIAD1, RILPL1, RIMS3, RIPOR1, RIT1, RNASE10, RNF146, RNF150, RNF183, RNF187, RNF212B, RNF213, RNF214, RNF215, RNF216, RNF25, RNF5, RNF7, RNF8, RPAP1, RPAP2, RPH3A, RPL38, RPRD2, RPS19BP1, RPS2, RPS6KL1, RRAS2, RRP1B, RRP9, RS1, RTEL1, RTF1, RTKN, RUNDC1, RXYLT1, S100A13, S100A5, S100A9, SAAL1, SAC3D1, SACK1F, SARDH, SARNP, SAXO1, SCAF4, SCAMP1, SCAMP2, SCAMP5, SCEL, SCGB1C1, SCMH1, SCN2B, SCTR, SDC2, SDF2, SDHC, SDSL, SEL1L3, SELPLG, SEMA4C, SERINC2, SERP1, SERPINA10, SERPINA6, SERPINA9, SERPINB5, SERPINC1, SERPINE2, SERTAD1, SESTD1, SETD1A, SETD2, SETD5, SFN, SFTPB, SFTPC, SFXN1, SGCE, SGK1, SGSH, SH2B1, SH2B3, SH2D3C, SH3YL1, SHC1, SHISA4, SHQ1, SHROOM4, SIGIRR, SIGLEC1, SIMC1, SINHCAF, SIRAL2, SKIDA1, SLC10A1, SLC13A2, SLC15A3, SLC16A5, SLC17A2, SLC17A5, SLC19A1, SLC1A2, SLC1A7, SLC22A12, SLC24A5, SLC25A18, SLC25A26, SLC25A36, SLC25A37, SLC25A44, SLC26A9, SLC30A10, SLC35A5, SLC35D2, SLC35D4, SLC35G2, SLC37A3, SLC39A12, SLC39A3, SLC39A5, SLC44A3, SLC49A4, SLC66A1, SLC6A1, SLC9D1, SLCO2A1, SLK, SLMAP, SLTM, SMAD6, SMG7, SMIM11, SMIM23, SMPDL3A, SNAI3, SNAPC4, SNF8, SNPH, SNRK, SNRNP25, SNRNP70, SNRPC, SNTN, SNUPN, SNX29, SNX30, SOAT1, SOBP, SOHLH2, SORT1, SOWAHB, SOX7, SP7, SPACA3, SPAG1, SPAG17, SPARC, SPART, SPATA18, SPATA19, SPATA22, SPATA33, SPATA6L, SPATS1, SPEF1, SPIC, SPINK5, SPINT1, SPMIP8, SPRYD3, SPRYD4, SPSB2, SPTLC1, SPX, SRCIN1, SRD5A2, SRRM2, SRSF6, SSH3, SSMEM1, SSPN, ST13, ST3GAL1, ST3GAL5, ST8SIA1, STAM, STAMBPL1, STARD3, STARD9, STEAP4, STK11, STK40, STMN4, STMND1, STOML3, STOX1, STX1B, STX6, STYXL1, SUMF1, SUN1, SUN2, SUN5, SUPT20H, SUPT4H1, SURF1, SUSD5, SVIL, SWAP70, SWT1, SYBU, SYN1, SYN3, SYNM, SYS1, SYT11, TAC3, TAGLN, TASOR, TBATA, TBC1D10B, TBC1D19, TBC1D20, TBC1D21, TBC1D32, TBCA, TBCD, TBCK, TBX15, TBXAS1, TCF21, TCF3, TCF7L2, TCFL5, TCOF1, TCP11, TCTN1, TDRP, TEKT3, TENT4B, TENT5A, TEX14, TFAP2D, TFB2M, TFPT, TGFBR3, THAP7, THBD, THOC5, THRAP3, TIMD4, TIPIN, TKFC, TLCD5, TLDC2, TLR3, TLR9, TM2D2, TM4SF19, TM9SF1, TMBIM6, TMC5, TMC6, TMC8, TMCO4, TMEM108, TMEM120B, TMEM130, TMEM150B, TMEM150C, TMEM154, TMEM176B, TMEM177, TMEM184B, TMEM190, TMEM196, TMEM232, TMEM234, TMEM259, TMEM270, TMEM39A, TMEM40, TMEM50B, TMEM95, TMOD1, TMPRSS12, TMPRSS7, TMPRSS9, TMTC4, TMUB1, TNFRSF1B, TNFRSF4, TNFSF10, TNK1, TNNI1, TNNT2, TOGARAM2, TOMM20, TOMM7, TOX4, TP53, TPCN1, TPD52L1, TPK1, TPM2, TPP2, TPRG1, TPST2, TRABD, TRADD, TRAF3, TRAF3IP2, TRAFD1, TRDMT1, TRIM37, TRIM41, TRIM55, TRIM66, TRIM69, TRIM71, TRIM72, TRPT1, TSEN15, TSKU, TSPAN10, TSPAN17, TSPAN18, TSSK3, TTC12, TTC22, TTC29, TTC9, TTLL1, TTLL3, TTLL6, TTYH2, TULP1, TULP2, TXNDC2, TXNL1, TYW3, TYW5, U2AF2, UAP1L1, UBAP1, UBAP2, UBE2C, UBE2I, UBE3A, UBE3B, UBE4B, UBN1, UBXN11, UBXN8, UCHL1, UCK2, UCMA, UFSP2, ULK3, ULK4, UMODL1, UNC119, UPB1, UPF3A, UPK3BL1, UQCC2, UROD, USP47, USP48, USPL1, UTP20, VAMP1, VBP1, VGLL4, VPS16, VPS25, VPS26C, VPS41, VPS72, VRK3, VSIG10, VTI1B, VWA1, VWA5B2, VWDE, WASF1, WDR11, WDR41, WDR48, WDR5, WDR5B, WDR6, WDR70, WDR73, WDR89, WFS1, WLS, WNT7B, WNT8B, WSCD2, WWOX, XAF1, XBP1, XKR8, XPC, XPO5, XPOT, XYLB, YAE1, YAF2, YIF1B, YPEL5, ZAR1, ZBBX, ZBTB10, ZBTB32, ZBTB9, ZC3H3, ZC3H6, ZCCHC8, ZDHHC13, ZDHHC14, ZDHHC18, ZDHHC4, ZFAND5, ZFP64, ZFYVE19, ZFYVE26, ZFYVE27, ZNF106, ZNF148, ZNF202, ZNF277, ZNF316, ZNF317, ZNF324, ZNF326, ZNF329, ZNF341, ZNF362, ZNF384, ZNF446, ZNF462, ZNF512B, ZNF516, ZNF574, ZNF629, ZNF668, ZNF740, ZNF777, ZNF786, ZNF853, ZNHIT1, ZP2, ZP3, ZUP1, ZW10, ZWILCH

Column: 42003_2023_4415_MOESM5_ESM.xlsx-Supplementary_Data_3-Unnamed_1
Caption: other species without three other sequenced species were treated as background. Our analyses yielded 1972/199**3**  Supplementary Data 3
Genes (1928): A3GALT2, A4GNT, AADAT, AARSD1, ABCB9, ABCD3, ABHD10, ABHD12B, ABHD14B, ABHD3, ACBD5, ACMSD, ACOT12, ACP7, ACR, ACSF2, ADA, ADAD2, ADAM28, ADAM7, ADAMTSL5, ADAP1, ADCK5, ADCY10, ADGRF1, ADGRG3, ADGRG5, ADRA2B, ADRB2, AFAP1L1, AFMID, AFTPH, AGBL4, AGL, AGPAT5, AGR2, AHI1, AIFM1, AIG1, AJAP1, AK7, AKAP11, AKAP12, AKAP3, AKAP7, AKAP8L, AKIRIN2, AKNA, AKTIP, ALDH4A1, ALDH9A1, ALG12, ALG8, ALG9, ALKBH1, ALLC, ALOX5, ALOX5AP, ALS2CL, AMH, ANAPC10, ANAPC4, ANGPTL6, ANKFN1, ANKH, ANKRD22, ANKRD46, ANKRD66, ANKS3, ANKS6, ANO9, ANP32A, ANXA10, AP1AR, AP1S3, AP5Z1, APEX1, API5, APOC1, APOC3, APOF, APOLD1, APP, ARFGAP1, ARFGAP3, ARFIP1, ARHGAP11A, ARHGAP12, ARHGAP24, ARHGAP25, ARHGAP30, ARHGAP39, ARHGEF12, ARHGEF3, ARHGEF33, ARID2, ARID4A, ARIH2, ARK2C, ARL14EP, ARL14EPL, ARL6IP1, ARL6IP4, ARMC2, ARMC9, ARMCX4, ASAH2, ASCC1, ASF1B, ASIC3, ASIC5, ASPSCR1, ASZ1, ATAT1, ATE1, ATF7IP, ATG7, ATIC, ATOH8, ATOX1, ATP5IF1, ATP5MC2, ATP5PD, ATP5PO, ATP6V0B, ATP6V0E1, ATP6V1D, ATPSCKMT, ATXN2, ATXN2L, AURKAIP1, AVEN, AWAT1, AXDND1, B3GALNT2, B3GLCT, B3GNT3, B9D2, BACC1, BAG3, BAIAP3, BANP, BATF, BATF2, BCAM, BCAR3, BCCIP, BCL2, BCL7A, BCL9, BDH2, BDP1, BEAN1, BEST3, BICDL2, BICRA, BID, BIN3, BLMH, BLNK, BMAL1, BMP2, BNIP1, BPIFB1, BRCA1, BRI3BP, BRMS1L, BRPF3, BSX, BTBD10, BTBD19, BTBD8, BTG3, BTNL9, C18orf54, C1QTNF4, C1QTNF6, C1RL, C21orf91, C3orf52, C7, C8A, CA10, CA13, CACNG2, CACTIN, CACUL1, CAMK1, CAMSAP2, CAP1, CAPN10, CAPN13, CAPN7, CAPNS1, CAPSL, CARD10, CARD11, CARD14, CASP14, CASP7, CAST, CATIP, CATSPER3, CATSPER4, CATSPERD, CBARP, CBLN4, CBS, CCAR2, CCDC112, CCDC120, CCDC136, CCDC167, CCDC169, CCDC180, CCDC181, CCDC183, CCDC27, CCDC34, CCDC57, CCDC62, CCDC63, CCDC71, CCDC83, CCDC86, CCDC9, CCDC91, CCDC92, CCER2, CCKAR, CCL22, CCL25, CCM2L, CCN5, CCN6, CCNF, CCNG1, CCNL1, CCPG1, CCR10, CCR7, CCSER2, CD151, CD2, CD200, CD247, CD274, CD300A, CD300LG, CD4, CD5L, CD68, CD72, CD74, CD84, CD86, CD93, CDC14B, CDC23, CDC25B, CDC40, CDC6, CDCA2, CDCP2, CDHR2, CDHR3, CDK10, CDK11B, CDK2AP2, CDK5, CDK5RAP2, CDK6, CDKL1, CDSN, CECR2, CELF3, CELF5, CENATAC, CENPE, CENPF, CENPN, CENPO, CENPV, CEP120, CEP162, CEP44, CEP85, CEP97, CFAP100, CFAP184, CFAP210, CFAP46, CFAP58, CFAP99, CFDP1, CFTR, CGN, CH25H, CHGA, CHGB, CHI3L1, CHKB, CHMP6, CHMP7, CHODL, CHRD, CHRNA5, CHRNA7, CHRND, CHRNG, CHST11, CHST4, CHST5, CIBAR2, CIITA, CIMAP3, CINP, CIT, CLDN23, CLEC16A, CLEC3A, CLEC4G, CLK3, CLP1, CLPP, CLRN1, CLRN3, CLTRN, CMC4, CMTM5, CMYA5, CNDP1, CNDP2, CNKSR2, CNNM3, CNNM4, CNOT10, CNOT11, CNR2, CNTRL, CNTROB, COA7, COBLL1, COG2, COG8, COL17A1, COL8A2, COL9A1, COMMD10, COPS7A, COQ8B, CORIN, COX15, CPA1, CPA3, CPED1, CPPED1, CPSF2, CPSF6, CR2, CRABP1, CRACD, CRACR2A, CREB3L1, CREB3L4, CREB5, CREG2, CRELD2, CRIPT, CRLS1, CRTC1, CRYBG2, CSF1, CSF3R, CSNK2B, CSRNP3, CTH, CTNNAL1, CTSH, CTTNBP2, CUZD1, CWF19L1, CXCL1, CYB561, CYB561D1, CYB5R1, CYB5R3, CYLD, CYP7B1, CYTH4, DAB1, DACT2, DARS1, DBP, DCAF1, DCAF11, DCP1A, DCST1, DCTD, DCUN1D1, DCX, DDAH1, DDAH2, DDC, DDN, DDRGK1, DEAF1, DENND1C, DENND3, DERA, DESI1, DHCR24, DHDDS, DHX29, DHX30, DHX40, DHX58, DISC1, DISP3, DIXDC1, DKK1, DKK3, DLAT, DLEC1, DLX2, DMAC2L, DMKN, DMRTA1, DMTN, DNAAF4, DNAAF5, DNAJA3, DNAJA4, DNAJB12, DNAJB6, DNAJC1, DNAJC12, DNAJC17, DNAJC18, DNAJC19, DNAJC25, DNER, DNMT3L, DOK2, DOT1L, DPY19L3, DRC3, DRC9, DSPP, DTYMK, DUS2, DUS3L, DUSP18, DUSP2, DUSP5, DYNC2LI1, DZIP3, E2F2, E2F4, EAF1, EAF2, EBNA1BP2, EBPL, ECD, ECEL1, ECSCR, EDC4, EDN3, EEF2K, EEFSEC, EEIG1, EEPD1, EFCAB10, EFCAB11, EFCC1, EFHB, EGFL7, EHBP1L1, EI24, EIF1, EIF2AK1, EIF2AK2, EIF2AK4, EIF2B1, EIF2B5, EIF3C, EIF3L, EIF4E1B, EIF4G2, ELF5, ELK3, ELK4, ELL, ELL2, ELP2, ELP3, ELP5, ELP6, EMC1, EMC10, EME1, EMP3, ENAH, ENAM, ENDOU, ENG, ENTPD5, ENTR1, EOGT, EP400, EPAS1, EPB41L4B, EPB42, EPGN, EPHX2, EPHX3, EPM2A, EPN3, EPS8L2, ERAL1, ERCC2, ERI2, ERICH1, ERICH2, ERLEC1, ERMAP, ESCO1, ESPL1, ETFB, ETNK2, ETV3, ETV6, EVL, EXD1, EXD2, EXO1, EXOC2, EXOC3L1, EXOC3L4, EXOG, EXOSC2, EXTL1, F13A1, FAAH, FAF2, FAH, FAHD1, FAM107A, FAM107B, FAM114A1, FAM117A, FAM120B, FAM124A, FAM13B, FAM161A, FAM163B, FAM167A, FAM170B, FAM181A, FAM222A, FAM227A, FANCA, FANCF, FANCI, FANK1, FASTKD1, FBLN2, FBRSL1, FBXL13, FBXL15, FBXL18, FBXL7, FBXO21, FBXO39, FBXO47, FBXO9, FBXW5, FCER2, FCHO2, FCMR, FCRLB, FCSK, FDFT1, FECH, FEV, FFAR4, FGD6, FGF1, FGF11, FGF12, FGF23, FGF6, FH, FHAD1, FHIT, FKBP11, FKBP7, FLOT1, FLOT2, FLT3LG, FLVCR2, FLYWCH1, FN1, FNDC4, FNDC5, FOXH1, FOXJ3, FOXN2, FOXN4, FOXRED1, FPGS, FRMD7, FRMD8, FRRS1L, FSCN3, FSTL1, FTH1, FTSJ1, GAB1, GABBR1, GABPA, GABRA4, GABRA6, GAL, GALE, GALNT12, GALNT16, GALNT18, GALR1, GATA4, GATA6, GATD1, GCDH, GCM2, GDPD4, GEMIN2, GEMIN6, GET3, GFI1, GFRA1, GFRAL, GGACT, GH1, GIN1, GIPC3, GLP2R, GLRX, GLT8D1, GLT8D2, GLTP, GLYATL3, GNAT1, GNB3, GNPAT, GOLGA2, GOLT1B, GP6, GPAA1, GPAM, GPAT2, GPATCH3, GPATCH8, GPBAR1, GPC5, GPCPD1, GPD1L, GPLD1, GPM6B, GPN2, GPR161, GPR26, GPR37L1, GPR6, GPR63, GPS2, GPX4, GRAMD1B, GRAP2, GRIA2, GRIN1, GRIPAP1, GRN, GRTP1, GTF2F1, GTF3A, GTPBP3, GTPBP4, GUCD1, GXYLT1, HACL2, HAGH, HAL, HAO1, HAUS3, HAUS4, HDHD3, HEATR6, HEBP1, HECA, HEG1, HELB, HELQ, HEMGN, HEPACAM, HERC3, HERPUD1, HERPUD2, HES2, HEXB, HEXD, HEY2, HEYL, HGSNAT, HHAT, HID1, HINT1, HLA-DOA, HLF, HLX, HMGXB3, HMGXB4, HMOX1, HNF1A, HNF1B, HNRNPD, HOGA1, HOMER1, HORMAD2, HOXC8, HOXD1, HOXD3, HPGDS, HPS1, HPS3, HPS4, HPS5, HRG, HRH1, HS3ST6, HSD17B2, HSD17B3, HSF1, HSPA5, HTR3B, HTT, IAH1, IAPP, IARS2, ICAM1, ICAM5, ICE2, IDH2, IDUA, IFFO1, IFI30, IFNG, IFNGR2, IFNLR1, IFRD1, IFT80, IGDCC3, IGF2, IGF2R, IGFBP6, IGHMBP2, IGSF1, IGSF3, IHH, IHO1, IKBKG, IL12RB1, IL15RA, IL17RA, IL17RB, IL17RD, IL1A, IL1RAP, IL20RB, IL24, IL27, IL2RG, IL31RA, IL6R, IL7R, ILDR1, ILF2, INCA1, INCENP, INHA, INPP5A, INPP5E, INTS10, INTS14, INTS7, INTS8, INTS9, IPO11, IQCE, IQSEC3, IQUB, IRAK2, IRF1, IRF2BPL, IRX3, ISG20L2, ISL1, ITGAE, ITPK1, ITPKB, ITPKC, ITPRID2, IVL, IZUMO1, JAZF1, JCAD, JCHAIN, JDP2, JPH3, JSRP1, KANK3, KASH5, KBTBD12, KCNG4, KCNJ10, KCNJ6, KCNK13, KCNK2, KCNK5, KCNQ1, KCNV2, KCTD10, KCTD16, KDELR3, KDM1A, KHK, KHSRP, KIAA0753, KIAA1217, KIAA1549, KIAA1614, KIDINS220, KIF20B, KIFBP, KIFC3, KIRREL2, KIRREL3, KLHDC3, KLHDC7A, KLHL12, KLHL33, KLHL35, KRAS, KRT222, KRT79, KRTAP8-1, L3MBTL3, LACTB, LAMTOR3, LANCL3, LARP6, LASP1, LAYN, LBP, LCMT1, LDB1, LEAP2, LECT2, LEMD2, LEPROTL1, LGALS3, LGI1, LGI2, LHPP, LHX1, LHX8, LHX9, LIAS, LIG3, LIM2, LIMA1, LIMCH1, LIN54, LIN9, LIPC, LMF1, LMO3, LMTK1, LOXL1, LPAR5, LPCAT3, LPGAT1, LRCH1, LRCH3, LRGUK, LRP11, LRRC20, LRRC23, LRRC25, LRRC34, LRRC42, LRRC47, LRRC59, LRRC74A, LRRD1, LRRFIP1, LRRIQ4, LRSAM1, LSAMP, LSM11, LSM2, LSM3, LSR, LTO1, LUC7L, LY86, LYPD3, LYPD6B, LZTR1, MAD2L1BP, MAMSTR, MAP10, MAP2K3, MAP2K4, MAP3K19, MAP3K4, MAP3K7CL, MAP3K8, MAP7, MAP7D1, MAPK14, MAPK8IP1, MAPK8IP2, MAPKAPK3, MAPT, MARCHF1, MARCHF4, MARCHF6, MARVELD2, MASTL, MATN2, MATR3, MAU2, MBD5, MBP, MCL1, MCM3, MCM8, MCMBP, MED21, MED22, MED23, MEDAG, MEGF9, MEI1, MEOX2, METAP1D, METTL21A, METTL25, METTL4, MFAP4, MFGE8, MFSD12, MFSD6, MGRN1, MGST1, MICALL1, MICU1, MIDEAS, MIF, MIS18A, MISP, MITF, MKRN1, MKS1, MLH1, MLH3, MLIP, MLLT6, MLPH, MLST8, MLXIP, MMAA, MMUT, MN1, MOB3C, MOB4, MOGAT2, MON1B, MOXD1, MPG, MPHOSPH10, MPHOSPH9, MPV17L, MPV17L2, MRE11, MRO, MROH7, MRPL13, MRPL22, MRPL35, MRPL4, MRPL44, MRPS11, MRPS16, MRPS26, MRPS7, MRRF, MSH6, MSLN, MST1, MTBP, MTCL3, MTERF3, MTFMT, MTFR1L, MTFR2, MTHFR, MTMR10, MTO1, MUC20, MUCL3, MUL1, MUSK, MUTYH, MVD, MXD4, MYD88, MYLK, MYLK3, MYRF, MYRFL, MYZAP, NAA50, NAA60, NAALADL1, NAB1, NACC2, NADK2, NAGPA, NANS, NAP1L4, NAT10, NAT9, NCAPD2, NCAPG, NCF1, NCF2, NCKIPSD, NCLN, NCOA7, NDEL1, NDUFA7, NDUFS1, NDUFV3, NECAB2, NECAB3, NECTIN3, NEDD1, NEIL1, NEIL3, NEK4, NELFB, NETO1, NFAM1, NFATC3, NFIA, NFKBIB, NFKBIL1, NFKBIZ, NFRKB, NGEF, NGF, NHEJ1, NIN, NINJ1, NINL, NKX2-6, NKX6-1, NLRC3, NLRC5, NME6, NME8, NMNAT2, NMNAT3, NOCT, NOD2, NOL10, NOP2, NOP58, NOS1AP, NOSTRIN, NPAS3, NPAS4, NPFFR1, NPHS1, NPM2, NPR3, NPRL2, NPVF, NPY5R, NR0B1, NR2E1, NRG4, NRN1L, NSMCE4A, NSUN7, NT5C, NT5C1A, NTN5, NTSR1, NUDT13, NUP214, NVL, NXN, NXPE3, ODAD1, ODAD3, ODF2L, OGA, OGFOD2, OGFOD3, OIP5, OLFML2A, OLFML2B, OPCML, OPTC, OR10S1, OR10V1, OR10Z1, OR13G1, OR9G1, OSGIN1, OSTF1, OTOA, OTP, OTUD4, OTX1, OVCH2, P2RY12, P4HA3, PABIR2, PACRG, PAF1, PAFAH1B1, PAFAH1B2, PAK6, PALD1, PALM, PALMD, PAMR1, PAN2, PARD6G, PARN, PARP6, PARVA, PARVB, PASK, PAX6, PAX9, PAXIP1, PBRM1, PBXIP1, PCBP3, PCCB, PCGF6, PCSK1N, PCSK2, PCSK7, PCSK9, PDCD7, PDE10A, PDE4DIP, PDE7A, PDGFC, PDGFRL, PDHB, PDIA4, PDIK1L, PDK2, PDLIM3, PDLIM4, PDLIM7, PDYN, PECAM1, PEDS1, PEG3, PELI3, PER3, PET117, PEX16, PEX26, PGAP2, PGLYRP2, PGM3, PHB1, PHETA2, PHF19, PHF23, PHF5A, PHLDB1, PIGB, PIGF, PIGG, PIGM, PIGR, PIGU, PIGZ, PIK3AP1, PIK3IP1, PIM1, PIMREG, PIPOX, PJA2, PKD1, PKMYT1, PKP1, PLA2G2F, PLA2G4C, PLA2G6, PLAA, PLAGL2, PLCZ1, PLD1, PLD4, PLEKHA1, PLEKHA6, PLEKHA7, PLEKHB2, PLEKHG1, PLEKHG3, PLEKHG4, PLIN3, PLIN4, PLIN5, PLK3, PLSCR3, PLSCR5, PLXDC2, PMAIP1, PMCH, PMFBP1, PML, PNLDC1, PNPLA8, POC1A, PODNL1, PODXL, POF1B, POGLUT2, POLD1, POLG2, POLK, POLL, POLR1E, POLR1G, POLR2H, POLR3E, POLR3H, POLRMT, POM121, POM121L2, POMK, POMT1, POPDC1, POU2AF1, POU2F1, PPIL1, PPIL2, PPP1R1B, PPP2R3C, PPP5C, PRAG1, PRCC, PRDM11, PRKAB1, PRKAB2, PRKAG1, PRKAG3, PRKCSH, PRLR, PRMT3, PROC, PROM1, PRORP, PROSER1, PROX1, PROX2, PRPF39, PRR11, PRR29, PRR3, PRRC2C, PRRG4, PRSS21, PRSS27, PRSS37, PRUNE2, PSAP, PSIP1, PSMA1, PSMA4, PSMA7, PSMC3IP, PSMC4, PSMD12, PSMD9, PSPH, PSTPIP2, PTDSS2, PTGDR, PTGER3, PTGES2, PTHLH, PTPN22, PTPN7, PTPRR, PUS1, PUS7L, PWP2, PWWP2A, PYCR1, PYROXD2, QTMAN, QTRT2, R3HCC1, RAB11FIP3, RAB25, RAB26, RAB27A, RAB3A, RAB44, RAB5A, RABEPK, RABIF, RABL3, RAD23B, RAD51B, RAD52, RAE1, RALY, RALYL, RAP1GDS1, RAPGEF1, RARRES1, RASAL3, RASGRP2, RASGRP4, RASSF2, RASSF3, RASSF6, RAVER2, RBBP9, RBFA, RBFOX3, RBM14, RBM19, RBM25, RBM28, RBM34, RBM48, RBM6, RBP1, RBPJL, RCAN2, RCAN3, RCHY1, RD3, REC114, RECK, RECQL4, RELA, RELCH, REPS1, RERG, RFC1, RFC5, RFWD3, RFX6, RGCC, RGL1, RGR, RGS8, RHD, RIC8B, RIMBP2, RIMKLA, RIN2, RIN3, RING1, RINL, RINT1, RNASE12, RNASEH2C, RNF10, RNF115, RNF125, RNF141, RNF144B, RNF145, RNF151, RNF168, RNF170, RNF180, RNF183, RNF186, RNF187, RNF212, RNF220, RNF26, RNF38, RNF7, RNF8, ROGDI, RP2, RPF1, RPGRIP1, RPH3A, RPL10A, RPL23, RPS18, RPS6KL1, RPUSD3, RRAD, RREB1, RRM1, RRM2, RSPH10B, RUFY3, RUSC1, RUSC2, SAE1, SAG, SAMHD1, SAP30BP, SARM1, SART3, SASH1, SASH3, SAXO2, SBNO2, SCAF11, SCAMP5, SCAP, SCARB1, SCARF2, SCCPDH, SCGB1C1, SCGB3A1, SCNN1A, SCRN3, SCYL2, SCYL3, SDHA, SDHC, SDS, SEC14L4, SEC16B, SEMA4A, SEMA4D, SENP2, SERINC2, SERPINC1, SERPINE2, SESN1, SESN2, SETD1A, SF3B6, SFXN1, SGCD, SGCE, SGIP1, SGO1, SGSH, SH2B1, SH2D3C, SH2D4A, SH2D4B, SH3BGRL, SH3D19, SH3GL3, SH3PXD2A, SH3PXD2B, SHC1, SHC2, SHC3, SHC4, SHE, SHISA8, SHISAL1, SHROOM1, SHROOM4, SIAE, SIK2, SIK3, SINHCAF, SIRAL1, SIRT2, SKA3, SKAP1, SKAP2, SKIC8, SKIL, SKOR1, SKP1, SKP2, SLC10A7, SLC12A8, SLC12A9, SLC17A1, SLC19A1, SLC1A7, SLC22A17, SLC22A3, SLC23A3, SLC25A16, SLC25A24, SLC25A26, SLC25A28, SLC25A48, SLC25A53, SLC26A9, SLC2A12, SLC2A5, SLC30A6, SLC35A2, SLC35D4, SLC35E2B, SLC37A3, SLC38A12, SLC39A11, SLC39A12, SLC39A13, SLC44A3, SLC45A2, SLC48A1, SLC4A1AP, SLC51A, SLC52A3, SLC5A5, SLC66A1, SLC75A1, SLC8B1, SLC9D1, SLCO5A1, SLK, SLU7, SLX1B, SLX4, SMARCB1, SMC2, SMIM14, SMIM17, SMIM7, SMTNL1, SNAPC4, SNED1, SNF8, SNRNP48, SNTN, SNUPN, SNX11, SNX25, SNX27, SNX29, SNX4, SOBP, SOCS7, SOHLH2, SORBS1, SORBS3, SORD, SORT1, SOSTDC1, SOX10, SOX30, SP2, SP7, SPACA3, SPACA5, SPATA18, SPATA19, SPATA22, SPATA6, SPATA9, SPATS1, SPDYA, SPEF1, SPG21, SPINK5, SPIRE2, SPN, SPNS3, SPRED2, SPRN, SPRYD3, SPTY2D1, SRBD1, SRCIN1, SRR, SRRM2, SRSF3, SS18L1, SSB, SSC5D, SSMEM1, SSPN, ST6GALNAC6, STAT2, STC1, STIMATE, STMN1, STMND1, STOML3, STON2, STRC, STX1B, STX2, STX3, STXBP4, STXBP6, SUN1, SUOX, SUPT20H, SUSD1, SUSD2, SUSD3, SUSD4, SVOP, SWAP70, SYCP2, SYDE2, SYN3, SYNE3, SYNGR4, SYNJ2BP, SYNPR, SYT12, SYT2, SYTL2, SYTL5, TACC1, TAF3, TAF5, TAF9B, TAP1, TAPBPL, TAPT1, TAS1R1, TAS1R2, TAS2R7, TASOR, TATDN3, TBATA, TBC1D21, TBC1D23, TBC1D2B, TBC1D31, TBCD, TBCK, TBX10, TBX20, TCAIM, TCEA2, TCF3, TCFL5, TCN2, TCOF1, TCTN1, TCTN3, TDRD12, TDRD6, TECPR1, TELO2, TENT4B, TERB1, TERF2, TET3, TEX14, TEX15, TEX26, TFAM, TFAP2D, TFPI, TFPI2, TGFBR3, THEMIS, THEMIS2, THOC6, THUMPD3, TIMD4, TIMELESS, TIMM10B, TIMM23, TIMM44, TIMP3, TINAG, TKFC, TLCD5, TLDC2, TM2D2, TM4SF1, TM4SF20, TM6SF1, TM6SF2, TM9SF1, TMBIM1, TMBIM4, TMC5, TMC8, TMEM123, TMEM130, TMEM131, TMEM131L, TMEM138, TMEM140, TMEM150B, TMEM150C, TMEM154, TMEM156, TMEM165, TMEM167A, TMEM171, TMEM179B, TMEM181, TMEM186, TMEM218, TMEM221, TMEM233, TMEM237, TMEM242, TMEM253, TMEM256, TMEM259, TMEM39A, TMEM68, TMEM72, TMEM87B, TMPRSS11F, TMPRSS12, TMPRSS7, TMPRSS9, TMTC4, TNFRSF14, TNFRSF19, TNFRSF21, TNK2, TNS2, TOM1L2, TOMM70, TOPBP1, TOR3A, TOR4A, TOX2, TP53TG5, TPCN1, TPM2, TPST2, TPX2, TRAF5, TRAM2, TRAPPC10, TRDMT1, TRERF1, TRIB1, TRIB2, TRIM16, TRIM27, TRIM54, TRIM65, TRIP11, TRMT10B, TRMT11, TRMT1L, TRMT2A, TRMT9B, TSC1, TSC2, TSKS, TSLIG1, TSN, TSPAN12, TSPAN15, TSPAN2, TSPAN32, TTC12, TTC13, TTC17, TTC22, TTC38, TTC9C, TTI1, TTI2, TTLL3, TUBGCP6, TVP23B, TXK, TXLNB, TXLNG, TXN2, TXNDC11, TXNDC2, UBA2, UBAC2, UBAP2L, UBASH3A, UBE2O, UBE2Q1, UBE3C, UBN2, UBR7, UBXN6, UFD1, ULK3, ULK4, UMODL1, UNC80, UNG, UNK, UPF1, UPP1, URM1, UROC1, UROS, USP31, USP39, UTP25, VCL, VEGFC, VEGFD, VIPAS39, VPS11, VPS33A, VPS37A, VPS39, VPS45, VSIG1, VSIG10, VSTM2L, VSX2, VWA5B2, VWCE, VWDE, WASF3, WASHC4, WBP11, WDR13, WDR19, WDR3, WDR43, WDR54, WDR59, WDR72, WDSUB1, WEE2, WFDC3, WFDC5, WFIKKN2, WHAMM, WHRN, WIPF1, WIPF2, WIPI1, WNK4, WNT7B, WRAP53, WT1, WTAP, XIRP1, XPC, XPO4, XPO5, XRCC4, XRCC6, YAF2, YARS1, YBEY, YEATS4, YIPF3, ZAR1, ZBBX, ZBTB16, ZBTB18, ZBTB32, ZBTB46, ZBTB7B, ZC3H12A, ZC3H6, ZDHHC17, ZDHHC18, ZDHHC20, ZDHHC22, ZDHHC24, ZFAND2B, ZFAND5, ZFP36L1, ZFPM2, ZFTRAF1, ZFYVE26, ZHX1, ZMAT2, ZMYND10, ZMYND8, ZNF24, ZNF3, ZNF316, ZNF317, ZNF318, ZNF335, ZNF358, ZNF362, ZNF449, ZNF451, ZNF511, ZNF541, ZNF618, ZNF622, ZNF706, ZNF770, ZNF777, ZNF784, ZNF839, ZNF853, ZNHIT6, ZNRF1, ZP2, ZRSR2, ZUP1, ZYX
